Paper: PMC11390638
Source: Rummagene, which extracts columns of genes from supplementary tables. Genes are given as human symbols even where the study used another organism, and not in the table's order.

Column: fphar-15-1439289.nxml-TABLE_2-Exposure; Table1.XLSX-Table_S3-Unnamed_3; Table1.XLSX-Table_S4-Unnamed_4
Genes (5): ARL4C CDKN2D CMIP GAPDH SLC22A4

Column: Table2.XLSX-Table_S15-Table_S15_Results_of_the_relationship_between_genes_and_immune_cells
Genes (516): ABCB4 ABCB9 ACAP1 ACHE ACP5 ADAM28 ADAMDEC1 ADAMTS3 ADGRE1 ADGRE2 ADGRE3 ADGRG3 ADRB2 AIF1 AIM2 ALOX15 ALOX5 AMPD1 ANGPT4 ANKRD55 APOBEC3A APOBEC3G APOL3 APOL6 AQP9 ARHGAP22 ARRB1 ASGR1 ASGR2 ATP8B4 AZU1 BACH2 BANK1 BARX2 BCL11B BCL2A1 BCL7A BEND5 BFSP1 BHLHE41 BIRC3 BLK BMP2K BPI BRAF BRSK2 BST1 BTNL8 C1orf54 C3AR1 C5AR1 C5AR2 CA8 CAMP CASP5 CCDC102B CCL1 CCL13 CCL14 CCL17 CCL18 CCL19 CCL20 CCL22 CCL23 CCL4 CCL5 CCL7 CCL8 CCND2 CCR10 CCR2 CCR3 CCR5 CCR6 CCR7 CD160 CD180 CD19 CD1A CD1B CD1C CD1D CD1E CD2 CD209 CD22 CD244 CD247 CD27 CD28 CD300A CD33 CD37 CD38 CD3D CD3E CD3G CD4 CD40 CD40LG CD5 CD6 CD68 CD69 CD7 CD70 CD72 CD79A CD79B CD80 CD86 CD8A CD8B CD96 CDA CDC25A CDH12 CDHR1 CDK6 CEACAM3 CEACAM8 CEMP1 CFP CHI3L1 CHI3L2 CHST15 CHST7 CLC CLEC10A CLEC2D CLEC4A CLEC7A CLIC2 CMA1 CMKLR2 COL8A2 COLQ CPA3 CR2 CREB5 CRISP3 CRTAM CRYBB1 CSF1 CSF2 CSF3R CST7 CTLA4 CTSG CTSW CXCL10 CXCL11 CXCL13 CXCL3 CXCL5 CXCL9 CXCR1 CXCR2 CXCR5 CXCR6 CYP27A1 CYP27B1 DACH1 DAPK2 DCSTAMP DEFA4 DENND5B DEPDC5 DGKA DHRS11 DHX58 DPEP2 DPP4 DSC1 DUSP2 EAF2 EBI3 EFNA5 EGR2 ELANE EPB41 EPHA1 EPN2 ETS1 ETV3 FAM124B FAM174B FASLG FBXL8 FCER1A FCER2 FCGR2B FCGR3B FCMR FCN1 FCRL2 FES FFAR2 FLT3LG FLVCR2 FOSB FOXP3 FPR1 FPR2 FPR3 FRK FRMD4A FRMD8 FZD2 FZD3 GAL3ST4 GALR1 GASK1B GFI1 GGT5 GIPR GNG7 GNLY GPC4 GPR171 GPR18 GPR183 GPR19 GPR25 GPR65 GRAP2 GSTT1 GYPE GZMA GZMB GZMH GZMK GZMM H2AC8 HAL HCK HDC HESX1 HHEX HIC1 HK3 HLA-DOB HLA-DQA1 HNMT HOXA1 HPGDS HPSE HRH1 HSPA6 HTR2B ICA1 ICOS IDO1 IFI44L IFNA10 IFNG IGSF6 IL12B IL12RB2 IL17A IL18R1 IL18RAP IL1A IL1B IL21 IL26 IL2RA IL2RB IL3 IL33R IL4 IL4R IL5 IL5RA IL7 IL7R IL9 INKA2 IRAG2 IRF8 ITK KCNA3 KCNG2 KIR2DL1 KIR2DL4 KIR2DS4 KIR3DL2 KIRREL1 KLRB1 KLRC3 KLRC4 KLRD1 KLRF1 KLRG1 KLRK1 KYNU LAG3 LAIR2 LAMP3 LAT LCK LEF1 LHCGR LILRA2 LILRA3 LILRA4 LILRB2 LIME1 LST1 LTA LTB LTC4S LY86 LY9 MACF1 MAGEA11 MAK MAN1A1 MANEA MAP3K13 MAP4K1 MAP4K2 MAP9 MARCO MAST1 MBL2 MEFV MEP1A MGAM MICAL3 MMP12 MMP25 MMP9 MNDA MROH7 MS4A1 MS4A2 MS4A3 MS4A6A MSC MXD1 MYB MZB1 NAALADL1 NCF2 NCOR2 NCR3 NFE2 NIPSNAP3B NKG7 NLRP3 NMBR NME8 NOD2 NOX3 NPAS1 NPIPB15 NPL NR4A3 NTN3 NTRK1 ORC1 OSM P2RX1 P2RX5 P2RY10 P2RY13 P2RY14 P2RY2 PADI4 PAQR5 PASK PAX7 PBXIP1 PCDHA5 PDCD1 PDCD1LG2 PDE6C PDK1 PGGHG PGLYRP1 PIK3IP1 PKD2L2 PLA1A PLA2G7 PLCH2 PLEKHF1 PLEKHG3 PMCH PNOC PPBP PPFIBP1 PRF1 PRG2 PRR5L PSG2 PTGDR PTGER2 PTGIR PTPRCAP PTPRG PVRIG QPCT RAB27B RADX RALGPS2 RASA3 RASGRP2 RASGRP3 RASSF4 RCAN3 REN RENBP REPS2 RGS1 RGS13 RIPOR2 RNASE2 RNASE6 RPL10L RRP12 RRP9 RSAD2 RUBCNL RYR1 S100A12 S1PR5 SAMSN1 SCN9A SEC31B SELL SERGEF SH2D1A SIGLEC1 SIK1 SIRPG SIT1 SKA1 SKAP1 SLAMF1 SLAMF8 SLC12A1 SLC12A8 SLC15A3 SLC2A6 SLC7A10 SLCO5A1 SMPD3 SMPDL3B SOCS1 SP140 SPAG4 SPIB SPOCK2 SSX1 ST3GAL6 ST6GALNAC4 ST8SIA1 STAP1 STEAP4 STXBP6 TBX21 TCF7 TCL1A TEC TEP1 TGM5 TLR2 TLR7 TLR8 TMEM156 TMEM255A TNFAIP6 TNFRSF10C TNFRSF11A TNFRSF13B TNFRSF17 TNFRSF4 TNFSF14 TNIP3 TOP6BL TPSAB1 TRAF4 TRAT1 TREM1 TREM2 TREML2 TRIB2 TRPM4 TRPM6 TSHR TTC38 TXK TYR UBASH3A UGT1A8 UGT2B17 UPK3A VILL VNN1 VNN2 VPREB3 WNT5B WNT7A ZAP70 ZBP1 ZBTB10 ZBTB32 ZFP36L2 ZNF135 ZNF165 ZNF222 ZNF286A ZNF324 ZNF442

Column: Table1.XLSX-Table_S1-Table_S1_List_of_Expression_of_genes_after_screening
Genes (294): ABCC9 ACADL ACP5 ADAMTS4 ADH4 ADIPOQ ADM AHSP ALAS2 ALOX12 ANGPTL4 ANKRD9 ANO5 AREG ARG1 ARL4C ARSI AURKB AZU1 B3GALT2 BAMBI BEX1 BGLAP BHLHE22 BLNK BMP3 BNIP3 BTC BUB1 C1orf54 CA2 CABCOCO1 CADM3 CAVIN4 CBLN2 CCDC102B CCL3 CCL8 CCN5 CCNB2 CCR5 CD177 CD34 CD83 CDKN2D CDKN3 CDNF CENPV CFD CFI CLDN1 CLEC4D CMIP CMYA5 COL10A1 COL11A1 COL14A1 COL22A1 COL24A1 COL8A1 CPE CPLX1 CRIP1 CRISP3 CRISPLD1 CRLF1 CRTAC1 CRTAM CSN1S1 CSRNP3 CX3CR1 CXCL10 CXCL11 CXCL14 CXCL9 CYS1 DDIT4 DEPP1 DHRS13 DIRAS1 DLX3 DPPA4 DPT DRC2 EDDM3B EFEMP1 EGR1 EGR2 ELANE ENPP6 EPX EREG EZH2 FASN FCER1A FCN2 FGF10 FGFR3 FLRT3 FOSB FOSL1 FOXS1 FPR1 FZD8 GABRB1 GADD45A GAPDH GATA1 GCA GGT5 GLI1 GLRX GLT1D1 GLT8D2 GNG4 GPD1 GPR34 GRAMD2A GUCY1A1 GYPA GYPC GYS1 GYS2 GZMA GZMH GZMK H2AC16 H2AC17 H2AC7 H2AC8 H2BC3 H3C2 H3C7 H3C8 HAPLN1 HECW2 HERC6 HEY1 HEY2 HHIP HJURP HMGB2 HOMER2 HRH4 HTR1F HTR2A HTR2B HTRA1 ID1 IDH2 IER2 IFI44L IFIT1 IFIT2 IL1R2 INSC IRX5 ISM1 JPH1 KAZALD1 KCNK2 KIF25 KLF2 KLF4 KLK1 LGALS12 LINGO1 LMNB1 LMO3 LRG1 LRRC10B LUM LYZL1 MATN4 MFAP4 MGP MMP1 MMP16 MMP9 MPO MRAP2 MTHFD2 MYOM2 MYOM3 NALF1 NARF NDNF NEIL3 NELL1 NFIL3 NKX3-2 NMNAT2 NOP16 NOX5 NPTX2 OPCML OTOR P2RY8 PADI4 PCDHB6 PDK1 PDZRN4 PENK PFKFB3 PGD PIM1 PKD1L1 PLA2G2A PLAT PLIN2 PNPLA2 PON3 PPFIBP2 PPIF PPP1R27 PRG2 PRG4 PRKAR2B PRSS21 PRSS23 PRSS35 PRTN3 PTN PTPRZ1 PTTG1 QRFPR RAD54L RASSF9 RETN RETREG1 RFTN2 RGL4 RGS17 RGS9 RHBDL2 RNF144B RSPO2 RTP4 S100P SALL4 SBK1 SCARA5 SCN4B SELE SEMA3D SEMA5A SERPINF1 SFRP2 SFRP4 SGMS2 SHOC1 SHOX2 SIAH2 SIRT4 SLC19A2 SLC22A4 SLC25A37 SLC2A1 SLC2A5 SLC44A3 SLC7A1 SLC7A5 SLC8A3 SMOC2 SMPD3 SOX18 SP7 SPP1 STMN2 SYAP1 TAF4B TCIM THBS4 THSD4 THY1 TIMP4 TLR7 TM4SF18 TMEM119 TMEM176A TMEM38B TMOD1 TNFRSF10C TNNI1 TOX3 TP63 TPPP3 TRAPPC6B TSPAN11 UBE2C VAT1L VEGFA VWF ZNF214

Column: Table1.XLSX-Table_S2-Unnamed_3
Genes (247): A4GALT ACAP1 ACKR1 ACP6 AHI1 AKR1C1 AKT3 ANKMY1 ANPEP AOAH AP4E1 APOBEC3C ARHGDIB ARL4C ASAP1 ATF7IP2 ATL2 B3GALT6 BBS2 BCAT2 BLMH C1orf87 CACNB3 CARD8 CATSPER1 CCDC82 CD1D CD3D CD59 CD96 CDC25B CDK12 CDKN2D CDO1 CHMP4B CHP1 CHST11 CHSY1 CIAO3 CLCN1 CLMN CMIP CPAMD8 CPD CPNE8 CRACR2B CRELD2 CRIP2 CRYZ CYB5A CYP4F22 DAPK2 DEF6 DEFA4 DENND3 DHRS12 DIP2C DIXDC1 DOCK2 DOCK5 DPEP2 DR1 DRD4 DST DUSP6 EIF2AK1 EMB EMILIN2 EMP1 EMP3 EPDR1 ERP27 F2RL3 FAM53A FAM89B FBP1 FDFT1 GAL3ST4 GAPDH GAPT GBGT1 GRAMD4 GRAP GSDMB HAVCR2 HIF1A HLA-DOB HLA-F HMGN1 HOXA9 IER5 IFFO1 IL15 IL2RA IMPA2 IMPDH2 INKA1 INPP5B INSR IP6K2 IQGAP2 ITGAM ITPR2 JMJD1C KCTD11 KIF27 KIR2DS4 KLHDC4 KLRF1 LACTB2 LAMA5 LCMT2 LDHD LGALS9C LPIN2 LRRFIP2 LRRN3 LTBR LXN MAN2C1 MAP3K11 MAT2A MBTPS1 MGRN1 MGST2 MLKL MON1B MSC MTMR11 MYOM1 NCAPD2 NME7 NT5C3B NXPE3 OASL ODAD4 OLFM4 OSBPL5 OXTR PARM1 PATJ PCBP3 PHF19 PIEZO1 PIGQ PISD PITPNM1 PLAU PLOD1 POFUT2 PPT1 PRDX1 PRMT2 PSAP PTCH1 PTGDS PTK2 RAB23 RABEPK RASA4B RBIS RBM17 RBM23 RBM6 RHOT1 RPL28 RPS6KB2 RUNX2 RWDD2B SAMD12 SAMSN1 SCAMP2 SCNN1A SCPEP1 SDCCAG8 SF3A1 SFXN4 SGSM1 SIGLEC10 SLC17A3 SLC22A16 SLC22A4 SLC23A3 SLC25A13 SLC25A46 SLC75A1 SMCHD1 SP140L SPATA2L SPATC1L SPOCK2 SRD5A3 SSH3 ST6GALNAC4 SUCLG2 TAP2 TCEA3 TEFM TES TIFAB TLK1 TLR1 TLR10 TMED6 TMEM107 TMEM184B TMEM97 TNFRSF10B TNFSF13 TP53I11 TRAF3IP3 TRANK1 TRAP1 TRIM38 TTC21A TUBB2A UBA7 UBE2Q2 ULK3 ULK4 UPK3B UQCC1 USP53 VAMP1 VKORC1L1 VPS9D1 WBP2 WDFY4 XCL1 XCL2 YPEL5 ZCCHC14 ZDHHC2 ZFP1 ZFP57 ZIK1 ZKSCAN7 ZMAT4 ZNF197 ZNF282 ZNF300 ZNF329 ZNF66 ZNF697 ZNF85 ZNF91 ZSCAN29

Column: Table1.XLSX-Table_S4-Unnamed_2
Genes (289): ABCC9 ACADL ACP5 ADAMTS4 ADH4 ADIPOQ ADM AHSP ALAS2 ALOX12 ANGPTL4 ANKRD9 ANO5 AREG ARG1 ARSI AURKB AZU1 B3GALT2 BAMBI BEX1 BGLAP BHLHE22 BLNK BMP3 BNIP3 BTC BUB1 C1orf54 CA2 CABCOCO1 CADM3 CAVIN4 CBLN2 CCDC102B CCL3 CCL8 CCN5 CCNB2 CCR5 CD177 CD34 CD83 CDKN3 CDNF CENPV CFD CFI CLDN1 CLEC4D CMYA5 COL10A1 COL11A1 COL14A1 COL22A1 COL24A1 COL8A1 CPE CPLX1 CRIP1 CRISP3 CRISPLD1 CRLF1 CRTAC1 CRTAM CSN1S1 CSRNP3 CX3CR1 CXCL10 CXCL11 CXCL14 CXCL9 CYS1 DDIT4 DEPP1 DHRS13 DIRAS1 DLX3 DPPA4 DPT DRC2 EDDM3B EFEMP1 EGR1 EGR2 ELANE ENPP6 EPX EREG EZH2 FASN FCER1A FCN2 FGF10 FGFR3 FLRT3 FOSB FOSL1 FOXS1 FPR1 FZD8 GABRB1 GADD45A GATA1 GCA GGT5 GLI1 GLRX GLT1D1 GLT8D2 GNG4 GPD1 GPR34 GRAMD2A GUCY1A1 GYPA GYPC GYS1 GYS2 GZMA GZMH GZMK H2AC16 H2AC17 H2AC7 H2AC8 H2BC3 H3C2 H3C7 H3C8 HAPLN1 HECW2 HERC6 HEY1 HEY2 HHIP HJURP HMGB2 HOMER2 HRH4 HTR1F HTR2A HTR2B HTRA1 ID1 IDH2 IER2 IFI44L IFIT1 IFIT2 IL1R2 INSC IRX5 ISM1 JPH1 KAZALD1 KCNK2 KIF25 KLF2 KLF4 KLK1 LGALS12 LINGO1 LMNB1 LMO3 LRG1 LRRC10B LUM LYZL1 MATN4 MFAP4 MGP MMP1 MMP16 MMP9 MPO MRAP2 MTHFD2 MYOM2 MYOM3 NALF1 NARF NDNF NEIL3 NELL1 NFIL3 NKX3-2 NMNAT2 NOP16 NOX5 NPTX2 OPCML OTOR P2RY8 PADI4 PCDHB6 PDK1 PDZRN4 PENK PFKFB3 PGD PIM1 PKD1L1 PLA2G2A PLAT PLIN2 PNPLA2 PON3 PPFIBP2 PPIF PPP1R27 PRG2 PRG4 PRKAR2B PRSS21 PRSS23 PRSS35 PRTN3 PTN PTPRZ1 PTTG1 QRFPR RAD54L RASSF9 RETN RETREG1 RFTN2 RGL4 RGS17 RGS9 RHBDL2 RNF144B RSPO2 RTP4 S100P SALL4 SBK1 SCARA5 SCN4B SELE SEMA3D SEMA5A SERPINF1 SFRP2 SFRP4 SGMS2 SHOC1 SHOX2 SIAH2 SIRT4 SLC19A2 SLC25A37 SLC2A1 SLC2A5 SLC44A3 SLC7A1 SLC7A5 SLC8A3 SMOC2 SMPD3 SOX18 SP7 SPP1 STMN2 SYAP1 TAF4B TCIM THBS4 THSD4 THY1 TIMP4 TLR7 TM4SF18 TMEM119 TMEM176A TMEM38B TMOD1 TNFRSF10C TNNI1 TOX3 TP63 TPPP3 TRAPPC6B TSPAN11 UBE2C VAT1L VEGFA VWF ZNF214

Column: Table1.XLSX-Table_S4-Unnamed_3
Genes (242): A4GALT ACAP1 ACKR1 ACP6 AHI1 AKR1C1 AKT3 ANKMY1 ANPEP AOAH AP4E1 APOBEC3C ARHGDIB ASAP1 ATF7IP2 ATL2 B3GALT6 BBS2 BCAT2 BLMH C1orf87 CACNB3 CARD8 CATSPER1 CCDC82 CD1D CD3D CD59 CD96 CDC25B CDK12 CDO1 CHMP4B CHP1 CHST11 CHSY1 CIAO3 CLCN1 CLMN CPAMD8 CPD CPNE8 CRACR2B CRELD2 CRIP2 CRYZ CYB5A CYP4F22 DAPK2 DEF6 DEFA4 DENND3 DHRS12 DIP2C DIXDC1 DOCK2 DOCK5 DPEP2 DR1 DRD4 DST DUSP6 EIF2AK1 EMB EMILIN2 EMP1 EMP3 EPDR1 ERP27 F2RL3 FAM53A FAM89B FBP1 FDFT1 GAL3ST4 GAPT GBGT1 GRAMD4 GRAP GSDMB HAVCR2 HIF1A HLA-DOB HLA-F HMGN1 HOXA9 IER5 IFFO1 IL15 IL2RA IMPA2 IMPDH2 INKA1 INPP5B INSR IP6K2 IQGAP2 ITGAM ITPR2 JMJD1C KCTD11 KIF27 KIR2DS4 KLHDC4 KLRF1 LACTB2 LAMA5 LCMT2 LDHD LGALS9C LPIN2 LRRFIP2 LRRN3 LTBR LXN MAN2C1 MAP3K11 MAT2A MBTPS1 MGRN1 MGST2 MLKL MON1B MSC MTMR11 MYOM1 NCAPD2 NME7 NT5C3B NXPE3 OASL ODAD4 OLFM4 OSBPL5 OXTR PARM1 PATJ PCBP3 PHF19 PIEZO1 PIGQ PISD PITPNM1 PLAU PLOD1 POFUT2 PPT1 PRDX1 PRMT2 PSAP PTCH1 PTGDS PTK2 RAB23 RABEPK RASA4B RBIS RBM17 RBM23 RBM6 RHOT1 RPL28 RPS6KB2 RUNX2 RWDD2B SAMD12 SAMSN1 SCAMP2 SCNN1A SCPEP1 SDCCAG8 SF3A1 SFXN4 SGSM1 SIGLEC10 SLC17A3 SLC22A16 SLC23A3 SLC25A13 SLC25A46 SLC75A1 SMCHD1 SP140L SPATA2L SPATC1L SPOCK2 SRD5A3 SSH3 ST6GALNAC4 SUCLG2 TAP2 TCEA3 TEFM TES TIFAB TLK1 TLR1 TLR10 TMED6 TMEM107 TMEM184B TMEM97 TNFRSF10B TNFSF13 TP53I11 TRAF3IP3 TRANK1 TRAP1 TRIM38 TTC21A TUBB2A UBA7 UBE2Q2 ULK3 ULK4 UPK3B UQCC1 USP53 VAMP1 VKORC1L1 VPS9D1 WBP2 WDFY4 XCL1 XCL2 YPEL5 ZCCHC14 ZDHHC2 ZFP1 ZFP57 ZIK1 ZKSCAN7 ZMAT4 ZNF197 ZNF282 ZNF300 ZNF329 ZNF66 ZNF697 ZNF85 ZNF91 ZSCAN29
